Source: Rummagene, which extracts columns of genes from supplementary tables. Genes are given as human symbols even where the study used another organism, and not in the table's order.

Genes (5): CD19, CD274, CD38, EGFR, SLAMF7
Column: fimmu-11-01624.nxml--Target
Caption: Medical Agency (EMA) and Food Drugs Administration (FDA) for therapeutic use (status 2017) (77). **Table 1**  The top 10 current EMA and/or FDA approved mAbs that are used for cancer treatments (78, 79)PD-L1PDGFR-αCD38SLAMF7EGFRPD-1GD2CD19

Paper: PMC7530194
